Paper: PMC11197258
Source: Rummagene, which extracts columns of genes from supplementary tables. Genes are given as human symbols even where the study used another organism, and not in the table's order.

Column: 12967_2024_5408_MOESM1_ESM.docx-3-gene
Genes (21): TENM4, EIF2B4, NELL1, SEMA3D, PTPRN2, ZMAT3, FZD6, NBAS, COL4A2, NEK1, KIF26B, AUTS2, ATP2B2, TMEM161B, ANAPC13, OPCML, CMKLR1, UNCX, IFT172, ZNF737, GCKR
